Source: Rummagene, which extracts columns of genes from supplementary tables. Genes are given as human symbols even where the study used another organism, and not in the table's order.

Genes (8): CCN2, CCN5, GABRA6, IGFBP3, IGFBP4, IGFBP6, NEUROD1, TGFB3
Column: v1.xml-Table_1-Gene_Symbol

Paper: PMC2612730
